Source: Rummagene, which extracts columns of genes from supplementary tables. Genes are given as human symbols even where the study used another organism, and not in the table's order.

Genes (12): APC, TNFRSF10B, PCLO, NOTCH2, ATM, ARID1A, MYOM2, TP53, IGLL5, ZNF608, RAD51D, KIR2DL1
Column: SupplementaryFile1.docx-0-Gene

Paper: PMC13537932
